Paper: PMC9733279
Gene lists read by software from the paper's tables and supplementary files (Rummagene). Names were converted to human gene symbols, whatever the organism studied; row order is not kept.

Column: 12915_2022_1479_MOESM10_ESM.xlsx-Table_S9_-_Mortality_KO_RNAi-Unnamed_2
Caption: with decreased survival (Fig. 4, Additional file 9: Fig. S6, Table 2, Additional file **10**)  Additional file 10: Table S9. Mortality data for all mutant and RNAi lines analyzed in this work
Genes (7): MAB21L3, C3, C4A, C5, C2, DIO2, DIO3
